Paper: PMC10522917
Gene lists read by software from the paper's tables and supplementary files (Rummagene). Names were converted to human gene symbols, whatever the organism studied; row order is not kept.

Column: fcell-11-1268646.nxml--Regulator
Caption: is caused by METTL14-mediated m6A modification and SETD2-mediated H3K36me3 modification (Zhou et al., 2021) (**Table 3**)  Role of m6A methylation modification in PAHMETTL3METTL14YTHDF1YTHDF2YTHDC1HNRNPA2B1FTOALKBH5
Genes (8): YTHDC1 HNRNPA2B1 FTO ALKBH5 METTL14 METTL3 YTHDF2 YTHDF1
